Paper: PMC12064337
Source: Rummagene, which extracts columns of genes from supplementary tables. Genes are given as human symbols even where the study used another organism, and not in the table's order.

Column: DAD2-17-e70107-s001.docx-9-Gene
Genes (70): DXO, APOC1, ZNF480, DMAC2, TNXB, GDAP1L1, MKRN3, MYOM1, C4B, GAB4, CUL2, CNPY2, ARID1B, BLOC1S1, IFITM10, NFIA, GLRA1, ATP6V1A, TTLL12, IL17RE, LOC730098, NECTIN2, TIMM23, OR4D1, GALNT15, NCOA4, PDILT, ERICH4, FITM2, C4B_2, RDH5, UBTFL1, CD63, IL11RA, SLC29A2, NSD1, NUDT2, COLEC10, NFIB, MIA2, NAA50, APOE, SPOP, ZIM2, GOLGA6L7, NOD1, TOMM40, PCLAF, C4A, LOC110384692, ZNF296, WHR1, ALDH1A2, NCAN, BBIP1, CCL27, OSER1, TIMM23B, PEG3, BPIFA2, ZDHHC19, GEMIN7, TRIP4, MARCHF1, PEAR1, NT5DC3, DCC, WNT9A, APOA4, ATP2B2
